Paper: PMC10697780
Source: Rummagene, which extracts columns of genes from supplementary tables. Genes are given as human symbols even where the study used another organism, and not in the table's order.

Column: BN2023-8537296.nxml--Target_spot
Caption: produce immune response demyelinating in inflammatory environment, showing demyelinating lesions and triggering ALS [45–47] (**Table 1**)  Level changes, targets, signal pathways, and roles of miRNAs in degenerative diseaseUnknownBACE1SOx9HMGB1SHIP1PTPN1PDCD4Gsk-3βFGFR2Nrn1SP1, BACE1SP1DRD2Add1PAKAxin1KLF2KIAA0319Map3k12CACNG5KLK7VAV1HEY2RelaRNASE4IL2Ngn2ERK and AKT1PTENCellular autophagy ability↓DEKKLF4IGF1ALK and RYKSYT1LRIG3
Genes (22): PDCD4, PTEN, LRIG3, KIAA0319, SYT1, HMGB1, RNASE4, VAV1, CACNG5, HEY2, KLF4, DEK, BACE1, INPP5D, IL2, KLK7, SP1, IGF1, FGFR2, PTPN1, KLF2, DRD2
